Paper: PMC12455098
Gene lists read by software from the paper's tables and supplementary files (Rummagene). Names were converted to human gene symbols, whatever the organism studied; row order is not kept.

Column: main.nxml-Table_2-Gene_names; BLOODA_ADV-2025-016209-mmc3.xlsx-Sheet1-Unnamed_2
Genes (35): PECAM1, COX6C, COX7A2, HSP90B1, ATP5F1B, ATP2A3, APOA1, GP9, GNAI2, ATP5PO, GP1BA, STOM, GP5, PF4, ITGA6, FCER1G, GP1BB, GNB1, ATP5ME, CRYAA, CD9, ITGB3, COX5A, ITGA2B, FGG, RAP1B, CD36, ATP5PD, ATP5F1A, FLNA, FGB, VDAC3, ITGB1, ATP5MG, TLN1
